Gene lists read by software from the paper's tables and supplementary files (Rummagene). Names were converted to human gene symbols, whatever the organism studied; row order is not kept.

Genes (477): ABCC10, ABCC2, ABHD11, ABI2, ACAD9, ACTG1, ADIRF, ADM, AGBL5, AGO2, AGPAT5, ALDH3A2, ANKDD1B, ANKLE2, ANKRD11, ANKRD37, ANP32A, ANXA5, AP1AR, AP1G1, AP5Z1, APPL1, ARF4, ARFGAP3, ARHGAP11A, ARHGAP12, ARHGEF40, ARL5B, ARNT, ARPC1A, ARPC1B, ARPC2, ARPC5L, ASCC3, ATF1, ATF2, ATP11A, ATP2A2, ATP5IF1, ATXN7L1, AZI2, B4GALT6, BACH1, BCLAF1, BMP2K, BMPR1A, BNIP3, BRWD3, BTBD9, BTF3, CACNA1F, CAMK2D, CAMSAP1, CAND1, CAPN10, CBLL1, CBR4, CCDC146, CCNI, CD109, CDC42BPB, CDC42EP1, CDK5R1, CDPF1, CDT1, CENPB, CERK, CFAP58, CFLAR, CGB7, CKS2, CLCN7, CLK2, CLNS1A, CLPTM1L, CLUH, CNBP, CNNM3, CNOT2, COPB2, COPS5, COPS8, COX7A2, CREB1, CS, CTCF, CTSC, CTTN, CXCL1, CXCL3, DAP, DCP1A, DEPDC5, DGCR6L, DHCR7, DIAPH3, DIP2A, DNAJA1, DNAJB6, DNAJC3, DNAJC5, DNTTIP2, DOCK1, DPAGT1, DUS1L, DUSP5, DYNC2I2, EBF1, EDEM1, EDF1, EFNB2, EGR1, EIF2S3, EIF3B, EIF3D, EIF4A2, EIF4A3, EIF4B, EIF4ENIF1, ELF1, ELOB, ELOVL1, EMSY, ERCC2, EZH2, FAABTP, FAM168B, FAM20A, FANCA, FBN1, FBXW11, FCHO2, FDPS, FERMT2, FLNC, FN1, FNBP1, FNBP4, FOXP4, FRG1, FSCN1, G3BP1, GASK1B, GDI2, GGCT, GIMAP7, GLI4, GLIPR1L2, GOT1, GPATCH8, GPC1, GPCPD1, GPR107, GSDMD, GTF3C5, GTPBP10, GTPBP4, H2AC19, H4C8, HCFC2, HEATR6, HERC3, HLA-E, HMGN4, HNRNPA1L2, HNRNPA3, HNRNPD, HNRNPF, HOXB4, HSD17B1, HSDL2, HSPA13, HSPA2, HSPA4, HSPB6, HYOU1, IARS1, ICA1L, IDI1, IFT140, IGF2BP2, IGFBP6, INF2, ING1, INPPL1, INSIG1, INTS6, IPPK, IRAK1BP1, IRF2, ISG20, ITPRIPL2, KATNAL1, KATNB1, KCMF1, KCTD13, KDM2B, KLF10, KLF12, KLF13, KLF16, KLHL20, KLHL21, KPNB1, KRABD5, LIMA1, LMAN1, LOC728743, LPIN2, LRCH3, LRRC27, LRRC8B, LYRM2, MAGOHB, MAP2K5, MAPK13, MAPK8IP3, MDC1, MEIS2, METTL2B, MFN2, MIS18BP1, MMAA, MMADHC, MT2A, MTHFD1, MTHFD2L, MXD1, MXD3, MYC, NAA38, NABP1, NADK2, NAF1, NANS, NBR1, NDUFA12, NDUFA9, NDUFV3, NEXN, NFE2L1, NFIL3, NLGN2, NNMT, NOL11, NOP56, NOXO1, NRF1, NRIP1, NUCLEOLIN, NUDT15, NUP85, ODAD4, ODC1, OSGEPL1, PAPOLA, PCCA, PCMTD1, PDHB, PDIA4, PDSS2, PEBP1, PEMT, PER1, PGP, PHF13, PHF2, PHKA2, PIGK, PISD, PKM, PLCB3, PLK3, PLK4, PPDPF, PPIA, PPP1CA, PPP3R1, PPP4R3B, PPP6R3, PRIM2, PRKCE, PRP4K, PSMC3, PSMC4, PSMD7, PTAR1, PTMA, PTPN12, PTTG1IP, PURB, PWWP2B, RAB11FIP3, RAB11FIP5, RAB13, RAB14, RAB35, RABGGTA, RABGGTB, RACK1, RALY, RAN, RAP1GAP, RAP1GDS1, RAP2A, RAPGEF1, RBM14, RBX1, RCOR1, RELA, REM2, RFX3, RHBDD1, RHOG, RHOQ, RNF168, RNF24, RNF4, RNH1, RNPEPL1, RPL21, RPS23, RPS6, RRAGA, RSPH3, RTF1, RUFY1, S100A2, SAMD11, SAMD3, SAMM50, SAP30, SCAF1, SCAF11, SCRN1, SCUBE3, SEC61G, SELENOT, SERINC5, SET, SF3B1, SGMS1, SHB, SKAP2, SKI, SKIDA1, SKP1, SLAIN2, SLC12A9, SLC15A4, SLC19A2, SLC22A31, SLC25A10, SLC25A35, SLC25A44, SLC25A51, SLC27A4, SLC33A1, SLC66A3, SLFN5, SMIM14, SMIM3, SMYD2, SNED1, SOBP, SP1, SP2, SPDYA, SPOPL, SRSF1, ST3GAL1, ST6GALNAC4, STAG1, STIP1, STK11IP, STK24, STRAP, STXBP1, SUPT5H, SURF6, SUV39H2, SYF2, TAF12, TAOK3, TARS1, TBKBP1, TCEAL1, TDG, TECPR1, TEFM, TENT4A, TGFBRAP1, THBD, TIAL1, TLCD3A, TLK2, TMED4, TMEM11, TMEM126A, TMEM209, TMEM214, TMEM218, TMEM259, TMEM39B, TMSB10, TNFAIP8, TOP6BL, TOPBP1, TP53BP2, TP53INP1, TPRA1, TRAM2, TRIM16, TRIM25, TRIM28, TRIM37, TRIM7, TRMT61A, TSG101, TSLIG2, TTI2, TUT7, TWIST1, U2AF1, UBE2G2, UBE2R2, UBP1, UGCG, UGP2, UQCRC2, USP32, USP42, USP53, USP54, VDAC1, VEZF1, VPS36, VRK2, VSIG10L, WASHC4, WDR5, WDR75, XBP1, XPOT, XXYLT1, YBX1, ZBED11, ZBED4, ZC3H7A, ZC3HAV1L, ZDHHC14, ZDHHC8, ZFAND2A, ZKSCAN5, ZMPSTE24, ZMYND11, ZNF12, ZNF207, ZNF213, ZNF337, ZNF343, ZNF41, ZNF417, ZNF449, ZNF546, ZNF598, ZNF622, ZNF701, ZNF703, ZNF706, ZNF714, ZNF77, ZNF778, ZNF79, ZNF821, ZNF837, ZNF875
Column: pone.0084500.s006.xlsx-Divergent_lincRNAs_list-Unnamed_3
Caption: a strong enrichment of GO terms including “nucleus” and “transcriptional regulation” (Figure 5D and **Table S4**)  List of the divergent lincRNAs and the Gene Ontology (GO) annotations of the associated protein coding genes. (XLSX)  Click here for additional data file

Paper: PMC3882232
